Paper: PMC8076796
Source: Rummagene, which extracts columns of genes from supplementary tables. Genes are given as human symbols even where the study used another organism, and not in the table's order.

Column: fonc-11-628456.nxml--Gene
Caption: and the resulting genetic mutations and HLA typing information were then analyzed ( Supplementary **Table 1**)  In silico prediction of mutations of three NSCLC patients with favorable HLA class I or II binding propertiesPOLEFHL1GPM6BLRP5DMXL1TP53TPBGHACE1COQ3RAB4AITFG1OPLAHBCAR1GBF1COP1ATP11BUPF3AIER5LSNX16OSBPL6NFE2L2SLX4ACAD8MTREXSLC7A1PLCG1PIF1SSH1
Genes (28): ACAD8, ATP11B, BCAR1, COP1, COQ3, DMXL1, FHL1, GBF1, GPM6B, HACE1, IER5L, ITFG1, LRP5, MTREX, NFE2L2, OPLAH, OSBPL6, PIF1, PLCG1, POLE, RAB4A, SLC7A1, SLX4, SNX16, SSH1, TP53, TPBG, UPF3A
